Paper: PMC11790484
Gene lists read by software from the paper's tables and supplementary files (Rummagene). Names were converted to human gene symbols, whatever the organism studied; row order is not kept.

Column: 41564_2024_1879_MOESM3_ESM.xlsx-Table_S7-Gene; 41564_2024_1879_MOESM7_ESM.xlsx-5B-Gene
Genes (7): EFNA2, DAG1, MYH9, NCAM1, EFNB1, NRP2, SCARB1

Column: 41564_2024_1879_MOESM7_ESM.xlsx-5A-Gene
Genes (61): HSPA5, EFNA5, NPC1, CD164, NRP2, LDLR, SIGLEC1, CD36, SLC11A2, EFNB1, CLDN9, TMPRSS4, CLDN6, EGFR, SDC2, OCLN, CD55, CD81, RPSA, FN1, SDC1, MSR1, BSG, LAMP1, LRP8, EFNB2, DAG1, ITGB1, ITGB3, NECTIN4, MOG, PCDH1, SLAMF1, CD5, CD63, TMPRSS2, SCARB1, DPP4, CD9, PLSCR1, EPHA2, GRM2, NRP1, TFRC, MYH9, VLDLR, LY9, LDLRAD3, FCN1, HRAS, EFNB3, NGFR, SDC4, FOLR1, ACE2, NCAM1, FUZ, EFNA2, CEACAM5, SLC9A3, CLDN1
